Paper: PMC3840602
Source: Rummagene, which extracts columns of genes from supplementary tables. Genes are given as human symbols even where the study used another organism, and not in the table's order.

Column: 1471-2164-14-795.nxml--hgncSymbol
Caption: The STaRRRT resource is a spreadsheet that outlines the position and characteristics of 5,**2**  Sample of the resource STaRRRTMIR200BMIR200AMMP23AGABRDTNFRSF14PRDM16LOC100133612PHF13SPSB1
Genes (6): GABRD, MMP23B, PHF13, PRDM16, SPSB1, TNFRSF14
